Paper: PMC6582883
Gene lists read by software from the paper's tables and supplementary files (Rummagene). Names were converted to human gene symbols, whatever the organism studied; row order is not kept.

Column: ABI2019-1651587.nxml--Gene_1
Caption: See Tables 1–**5**  The gene coexpression, shared domain, and interaction with MEFV gene networkCEBPBMEFVPADI4PYCARDTINAGL1ZNF747RPL27ATCTN2EPXNLRP14AZU1MAP1LC3CMRPL44PSTPIP1FBXO9NLRP3
Genes (20): RELA, PADI4, CASP1, PF4, ZNF528, NLRP14, AZU1, MAP1LC3C, FBXO9, PYCARD, ZNF747, TINAGL1, EPX, PSTPIP1, RPL27A, TCTN2, COG5, MRPL44, NLRP3, CEBPB

Column: ABI2019-1651587.nxml--Gene_2
Caption: See Tables 1–**5**  The gene coexpression, shared domain, and interaction with MEFV gene networkCEBPBMEFVPADI4PYCARDTINAGL1ZNF747RPL27ATCTN2EPXNLRP14AZU1MAP1LC3CMRPL44PSTPIP1FBXO9NLRP3
Genes (16): ZNF747, MAP1LC3C, NLRP14, TCTN2, TINAGL1, NLRP3, RPL27A, AZU1, PSTPIP1, MRPL44, FBXO9, PADI4, EPX, MEFV, PYCARD, CEBPB
